Source: Rummagene, which extracts columns of genes from supplementary tables. Genes are given as human symbols even where the study used another organism, and not in the table's order.

Genes (12): TXNRD1, PIGU, PPM1G, TCOF1, UCK2, SF3B4, GRPEL2, SQSTM1, MYCN, NDRG1, TUBG1, EZH2
Column: fonc-12-972434.nxml--Gene_Symbol; fonc-12-972434.nxml--Ensembl_ID; fonc-12-972434.nxml--gene
Caption: We used LASSO regression to eliminate **2**  Hazard ratio of 14 hub genesEZH2UCK2PIGUSF3B4TCOF1DSTNP2TUBG1GRPEL2PPM1GMYCNTXNRD1SQSTM1NDRG1

Paper: PMC9850107
